Paper: PMC9273428
Gene lists read by software from the paper's tables and supplementary files (Rummagene). Names were converted to human gene symbols, whatever the organism studied; row order is not kept.

Column: CMMM2022-1418232.nxml--Gene
Caption: calculating the relative expression levels of each gene. Each assessment was repeated three times. **Table 1**  Primer sequenceLEFTY1LIN28ALHX3ST8SIA3CEP55Hsa-miR-143Hsa-miR-424CTD-2314B22RP11-89 K21U6GAPDH
Genes (6): CEP55, GAPDH, LEFTY1, LHX3, LIN28A, ST8SIA3
